Paper: PMC6945449
Source: Rummagene, which extracts columns of genes from supplementary tables. Genes are given as human symbols even where the study used another organism, and not in the table's order.

Column: 12920_2019_654_MOESM1_ESM.xlsx-Tab_S4-Unnamed_7
Caption: from TCGA dataset. The sample size of each cancer is summarized in Additional file **1**  Additional file 1: Table S1. The number of samples from TCGA SpliceSeq and TCGA we used in the analyses. Table S2. The number and distribution of cancer-specific AS events across different cancers. Table S3. The number and distribution of AS-associated CpGs across different cancers. Table S4. Correlation of cancer-specific AS and DNA methylation in tumor tissues and normal tissues. Table S5. GO biological processes that were enriched by genes harboring differentially regulated exon in ten human cancers. Table S6. KEGG pathway enrichment of genes with methylation-related cancer-specific AS events across ten human cancer types
Genes (301): ABCA3, ABL2, ABR, ABTB3, ACAP1, ACOT7, ACSL5, ADA2, ADGRF5, ADGRG1, ADRA1A, AHCYL2, ALDH1L1, AMPD3, ANK3, ANKRD65, ANO1, APOO, AQP1, ARHGAP24, ARHGAP27, ARHGEF10L, ARHGEF16, ARHGEF25, ARHGEF3, ARK2C, ARTN, ASPHD1, ATG16L2, B3GNT4, B4GALNT1, BCAT1, BCL6, BDNF, BICD2, BTBD3, BTNL9, C16orf89, C19orf25, C1QTNF1, C1QTNF3, C1S, C1orf54, C2orf81, CAB39L, CABP1, CALD1, CAPG, CARD8, CASP8, CAST, CCDC40, CCL28, CCNL2, CCSER2, CDHR3, CDKN2A, CELF2, CES4A, CIDEB, CIRBP, CLDN10, CLDN14, CNDP2, COMT, CPT1B, CRACR2A, CREB5, CRIP1, CTNND1, CYB561D2, CYFIP2, CYGB, DBNDD2, DENND2D, DGKZ, DIXDC1, DLG3, DMKN, DNASE1, DNASE1L1, DOCK9, DOK1, DOK4, DST, DTNA, DUSP14, ECE1, EGFLAM, EMP2, ENTPD1, EPDR1, ERG, EVA1A, EVL, EXOC7, FADS1, FAM107A, FAM110A, FAM149A, FAXDC2, FGF13, FHAD1, FHL1, FIP1L1, FMNL1, FOLR1, FUT3, FXYD1, GABRB3, GALK2, GAS7, GCNT2, GGT1, GLMP, GPER1, GPX3, GRB10, GRHL3, HAVCR1, HCFC1R1, HDAC9, HHLA2, HOXB3, HOXC6, HOXD3, HYAL1, HYPK, IBA57, ICAM2, IL18BP, IL1RN, INPP5F, IRAG1, KAZN, KCNAB2, KCNK9, KCNMA1, KIAA0930, KIAA1217, KLK10, KLK11, KREMEN2, LCK, LDLRAD4, LIG4, LIMA1, LIMCH1, LIPG, LPXN, LSP1, LTB4R, LTB4R2, LTBP1, LYNX1, MARK2, MBD1, MCF2L, MDFI, MEST, MGAT1, MITF, MORN1, MOV10L1, MROH6, MTA3, MTURN, MTUS1, NAA60, NAT1, NAV1, NAV2, NCK1, NCS1, NDRG2, NDRG4, NEDD4L, NHERF2, NHS, NINJ2, NOX4, NPDC1, NPR3, NR1H3, NUMA1, OBSCN, OPA3, PAK6, PALM2AKAP2, PATZ1, PCDHA9, PDZD4, PEMT, PEX10, PI4K2A, PIGQ, PIK3R1, PISD, PLAC8, PLCD1, PLCH2, PLD3, PLEC, PRDM1, PRKACA, PRKAR1B, PRKCZ, PRSS27, PTPN6, PTPRE, QTGAL, RAPGEFL1, RARA, RARB, RASAL2, RASSF5, RBFOX2, RBM39, RCAN1, RCAN2, RDH5, REC8, RETREG1, RNASE1, RNH1, RPL39L, RPS6KA1, RTBDN, RTEL1, RTN2, RUMY1, RUSC1, S100A13, S100A14, S100A2, S100A4, SCNN1A, SCRN2, SEPTIN9, SERPINA1, SH3BGR, SH3YL1, SHC1, SHF, SIGIRR, SLC16A3, SLC43A2, SLC44A2, SLC9B2, SLCO2B1, SMAGP, SMCO4, SNAPC2, SORBS2, SOX15, SPACA9, SPTBN1, SREBF1, ST3GAL4, STXBP2, SULT1A2, SYT8, SYTL2, TBC1D14, TBXAS1, TCF12, TFAP2A, THAP4, TK1, TM4SF18, TMEM184A, TMSB15B, TNFRSF10C, TNPO2, TNS2, TP63, TPST2, TRAF3IP3, TRAK1, TRIM17, TRIM34, TRIM37, TRPV3, TSPAN11, TSSC4, UBR4, UGT1A6, VAV3, WNT2B, WWP2, ZBTB7B, ZC3H7A, ZFYVE28, ZNF106, ZNF254, ZNF577, ZNF655, ZNF771, ZNF783, ZNF83, ZNF875

Column: 12920_2019_Article_654.nxml--Gene_name
Caption: (38/369) AS events could significantly distinguish patients with longer versus shorter survival prognoses (Table **2**)  Multivariate Cox proportional hazard model analyses of associations between alternative exons, methylation of corresponding CpG and cancer patients’ survivalPFAXDC2OBSCNABL2DNASE1L1RARAATG16L2EGFLAMEVLFMNL1NAV2SIGIRRTBC1D14ZNF577C19orf25CABP1CALD1CCL28CIRBPPIGQSLC9A3R2TM4SF18C1QTNF1GALK2AHCYL2AQP1ARHGAP24ERGGCNT2IL1RNNAV1PLECEXOC7FHAD1PCDHA9
Genes (7): ANK3, DNASE1L1, EGFLAM, LTB4R2, PIK3R1, TNFRSF10C, ZNF577

Column: 12920_2019_Article_654.nxml--Gene_expression
Genes (35): ABL2, AHCYL2, AQP1, ARHGAP24, ATG16L2, C19orf25, C1QTNF1, CABP1, CALD1, CCL28, CIRBP, DNASE1L1, EGFLAM, ERG, EVL, EXOC7, FAXDC2, FHAD1, FMNL1, GALK2, GCNT2, IL1RN, NAV1, NAV2, NHERF2, OBSCN, OCA2, PCDHA9, PIGQ, PLEC, RARA, SIGIRR, TBC1D14, TM4SF18, ZNF577
